Paper: PMC5420151
Source: Rummagene, which extracts columns of genes from supplementary tables. Genes are given as human symbols even where the study used another organism, and not in the table's order.

Column: 12889_2017_4280_MOESM1_ESM.xlsx-LitMatCog-Unnamed_10; 12889_2017_4280_MOESM1_ESM.xlsx-LitMatCog-Unnamed_58; 12889_2017_4280_MOESM1_ESM.xlsx-LitMatCog-Unnamed_106; 12889_2017_4280_MOESM1_ESM.xlsx-LitMatCog-Unnamed_154
Genes (6): ACKR2, CENPX, DIO2, DIO3, MAB21L3, UBA7
